Paper: PMC6110470
Source: Rummagene, which extracts columns of genes from supplementary tables. Genes are given as human symbols even where the study used another organism, and not in the table's order.

Column: pone.0202022.s001.docx-0-Genes
Caption: of 60 CNVs present in the RE patients were validated by available array data (**S1 Table**)  Deletions present in array data.(DOCX)  Click here for additional data file
Genes (12): CCDC178, DDX60L, LRRC74A, MRPS27, SLC3A1, IP6K3, FRMPD2, RIOK2, ZYG11A, MC3R, DENND2C, GRIN2A

Column: pone.0202022.s002.docx-0-HGNC
Caption: genes detected in our study, 164 genes (67%) showed deletions in ExAC too (see **S2 Table**)  Deletions in common with ExAC CNVs.Data is sorted from low to high deletion score (del.score) and duplication (dup) frequencies. "+" indicates expression in the brain. Deletion score increases with increasing intolerance.(DOCX)  Click here for additional data file
Genes (219): CCDC15, RECQL5, TAP2, ATG16L2, RIOK2, FCHSD2, IFNA6, SYCP2, TNFRSF19, ZNF317, ZNF343, FPR3, CRIP1, IGSF8, ZNF691, APOC4, LSP1, SACS, IFNA8, NCAPD2, OC90, CHMP4C, CDKN3, SCO1, PIK3R2, LCN6, MT1A, ZNF223, CAPN11, GABRB3, GHRL, SNURF, TM4SF19, LGALS3BP, CSMD1, LGALS3, USH1C, ALG9, GABRA5, LRRC37A3, ZNF517, MYH3, KRT222, CNIH1, FBXO34, MT1E, MUSK, ZMYM6, AOC1, F2RL2, F11R, PGBD2, PRORP, ETV1, CDH8, SHANK1, SOX7, ZNF668, ZNF8, UQCR11, SLC3A1, SSTR4, TMBIM4, MRPS27, OR51T1, SLC10A5, ABCA7, TOP1MT, GRIN2A, TLR9, GALT, PCDHB6, GPR179, FANCA, ZNF276, GMFB, AGFG2, NSMCE3, IP6K3, STARD10, CNTNAP2, USP24, SNX16, ZFAND1, TJP1, FBXW10B, ATP10A, SLC25A10, IFNA2, CNTN1, KRT77, TMEM220, MS4A10, MT1B, WDHD1, C1orf54, MFRP, SLC5A3, SVEP1, ASGR2, TMEM239, MAPK1IP1L, TM9SF1, IER3IP1, APOC2, KBTBD4, RNASE11, FFAR2, SOCS4, NDN, ZNF709, LRRK2, TRPM1, HSPA1L, SHPK, ITPR1, ST6GALNAC3, GCH1, MTCL3, FOXA2, FAM170A, FAM234A, ZNF318, OR51A7, DLGAP5, TIMM10B, TIMELESS, NPAP1, CCDC86, TBPL2, MRPS17, APBA2, DENND2C, PSMA2, ANKRD16, ZNF692, SAMD4A, NDUFS3, F5, CLPTM1, MYH1, OR5A2, RAPGEFL1, LIPN, MYH2, PCDHB3, ADPRM, RIMBP2, TECR, CGRRF1, MC3R, DDX60L, IFNA13, ATRNL1, UGT2A1, ERMAP, ATG14, PI4K2A, ZNF790, EPG5, CDH22, MRPL30, ZNF763, MT1F, PCDHB4, KRT1, KCNQ1, TMEM176A, OCA2, PCDH15, ACE, ZNF747, EXD3, NAA60, NT5DC1, PTPRZ1, MDGA2, ZNF568, SF3B3, GABRG3, ZFP41, CFB, SCN1A, NPR1, MT1M, EFNA3, KLK9, KERA, CCDC178, PCDHB5, DCAF8, ZNF417, NPR2, PSMA1, PSTPIP2, IQCC, LRRC4C, CAPN1, PAGR1, CELF6, ITGB3, OR5A1, LTB4R2, COL10A1, IMPA1, MTMR10, NDUFA7, SGCG, MS4A15, SLC24A4, FPR2, IQGAP2, SUMF1, PLXDC2, HOXC4, NDUFB8, ZNF829, AQP1, SDHD
